Paper: PMC8335743
Gene lists read by software from the paper's tables and supplementary files (Rummagene). Names were converted to human gene symbols, whatever the organism studied; row order is not kept.

Column: mmr-24-03-12315.nxml--Gene
Caption: using primers designed against TAK1 and JNK; GAPDH was used as an internal control (**Table I**)  Primers used for reverse transcription-quantitative PCRNLRP3GSDMDCaspase-1IL-1βIL-18TAK1JNKGAPDH
Genes (5): GAPDH, MAPK8, IL18, NLRP3, GSDMD
